Source: Rummagene, which extracts columns of genes from supplementary tables. Genes are given as human symbols even where the study used another organism, and not in the table's order.

Genes (10): BIRC2, CRBN, DCAF15, DCAF16, DDB1, MDM2, RNF114, RNF4, UBR7, VHL
Column: v1.xml-Table_1-Binding_E3_subunit

Genes (5): BIRC2, MDM2, RNF14, RNF4, UBR7
Column: v1.xml-Table_1-E3_ligase_complexa

Genes (12): ALK, AR, BRD4, BTK, CDC20, EGFR, EZH2, FLT3, MAP4K1, MDM2, PRMT5, STAT3
Column: v1.xml-Table_2-Target_POI

Paper: PMC8463487
